Source: Rummagene, which extracts columns of genes from supplementary tables. Genes are given as human symbols even where the study used another organism, and not in the table's order.

Genes (6): ARID1A, PTEN, PIK3CA, PPP2R1A, TP53, KRAS
Column: 41467_2019_13708_MOESM13_ESM.xlsx-SD10_ClinVar-Unnamed_4
Caption: mutations of KRAS, PIK3CA, PPP2R1A, ARID1A, TP53, and PTEN in adenomyosis samples (Supplementary Data **10**)  Supplementary Data 10

Genes (51): RNF43, UBR4, FHL1, LEO1, CACNA2D4, RIMBP2, SSU72, TYR, ATXN1L, MTIF3, SNX25, GAK, CDC42BPA, ASH2L, SLC7A5, RBFOX1, ZSWIM1, FXR1, KRAS, KCNA1, ACSM5, BLNK, PLEKHG3, HIPK1, PPP2R1A, PDIA5, OR5W2, PIK3CA, IQCN, PSMD14, GRIA3, IGIP, PIKFYVE, DBH, SLC2A1, CFAP54, GMDS, REM1, AGRN, CYP11B1, FRY, ZNF180, CCDC88C, CCDC6, MALT1, PPIP5K2, FAP, IGFL1, IL1RN, LAS1L, EXT2
Column: 41467_2019_13708_MOESM10_ESM.xlsx-SD7_SNV_EN-Unnamed_2
Caption: Supplementary Data 7

Genes (12): MXRA5, C1QTNF6, HDHD5, MSS51, MYL2, NXPE3, SYT3, SHH, GPRIN1, ABHD8, MED12, ZNF512B
Column: 41467_2019_13708_MOESM18_ESM.xlsx-SD15_multisamples_Fig_3B-Unnamed_1
Caption: and co-existing leiomyoma were mutually exclusive (Figs. 3b, c and 4a, and Supplementary Data **15**)  Supplementary Data 15

Genes (124): ZNF672, LYZ, CYP19A1, ZNF445, MYADML2, NEDD4L, NHS, SCN3A, GPRIN1, CR2, ITGA2, UNC5A, KCTD1, LRTM3, TSPYL2, TMEM132C, ZNF207, GAGE2A, SH3BP4, PRKACA, ARL6IP4, TTN, MSS51, EDNRB, NUDT14, SHH, LRP1B, SKP2, MXRA5, KIF4A, KCND1, CRTAC1, OR51D1, PPP2R1A, DNAH9, RBBP8, PGS1, ZNF565, PRDM2, REG4, ABCG1, RHOJ, RPL5, LAMA1, SMPDL3B, CSH2, NLE1, ZNF512B, LAT2, KIAA1755, FSIP2, DSP, CPLANE1, CHIC1, RAB3IL1, GNA12, HIPK1, TTC21A, IKBKG, PPM1F, TCF7L1, CMIP, KIAA1671, KMT2D, ANKRD34B, KRAS, HEPH, LMF1, SNAPC1, ZNF468, SYN3, SH2D1A, OR2G3, LIPG, CUZD1, PMVK, MED13, DST, LRP2BP, NBPF10, DKC1, NPAP1, NLRP5, C1QTNF6, NSDHL, NXPE3, ARHGAP42, MYL2, GPR27, TIMM23, AJAP1, UTP14A, TOR2A, MARCHF1, PIK3R5, DHX36, KHDRBS2, NUDT13, PLXNB3, SERPINA5, FER1L6, REEP4, MECP2, LSP1, HDHD5, ST6GAL2, RRAGA, ABHD8, DSCAM, RIMS2, GRIPAP1, OR5M10, GRIK5, PADI2, CYSLTR1, BMPR1B, C12orf42, ATP13A4, KLHDC4, GLYATL3, TNFRSF11B, RAET1G, RAB40B, OSGIN1
Column: 41467_2019_13708_MOESM9_ESM.xlsx-SD6_SNV_A-Unnamed_2
Caption: tissues (13 specimens from 12 individuals), and adjacent normal endometrial tissues (8 specimens from **6**)  Supplementary Data 6

Genes (6): RIMBP2, SH3BP4, HIPK1, KRAS, REG4, FRY
Column: 41467_2019_13708_MOESM32_ESM.xlsx-SD29_Multisamples_SF17-Unnamed_1
Caption: her KRAS-WT adenomyotic and endometriotic lesions (Supplementary Figs. 15C–D and 17, and Supplementary Data **29**)  Supplementary Data 29

Genes (5): CUZD1, KRAS, CHIC1, KHDRBS2, CR2
Column: 41467_2019_13708_MOESM31_ESM.xlsx-SD28_Multisamples_SF16-Unnamed_1
Caption: mutations (Figs. 4f, i, Supplementary Figs. 15 and 16, and Supplementary Data 20 and **28**)  Supplementary Data 28

Genes (5): ARL6IP4, ATP13A4, PIK3CA, GPR27, LAMA1
Column: 41467_2019_13708_MOESM21_ESM.xlsx-SD18_Mutisamples_Fig4B-Unnamed_1
Caption: Supplementary Data 18

Genes (10): HEATR5A, GALT, OR2G3, NUDT14, MED12, KRAS, RAET1G, GLYATL3, TLR10, EDNRB
Column: 41467_2019_13708_MOESM19_ESM.xlsx-SD16_Multisample_Fig3C-Unnamed_1
Caption: detected multiple mutations in each lesion (Fig. 3, Supplementary Figs. 7–9, and Supplementary Data 14–**16**)  Supplementary Data 16

Genes (286): RPS6KA3, FAR2, MYO18A, OSGEP, SKIL, ASB8, DNAJC13, CRNKL1, OGA, SHOC1, TMEM176B, SLC3A1, ZNF425, CD81, OR5M9, SLC35G2, VCAM1, NADK2, NSD2, KRT28, TUT7, VIPR2, DHRS4, TRIM48, BPIFB1, UGT3A1, GTF3C1, MEGF6, CUL4B, PLCL1, TFF1, SUCLA2, EP400, BTN2A1, CYP11B1, TMPRSS3, TYR, SGK1, FKTN, FBXW10, CYP1A1, CHRM1, KCNH7, PPIP5K2, CSTF2, MYO18B, NFKBID, GABRG2, TENM1, PGPEP1, TSPAN33, DCAF8L1, JPH3, IGFL1, YWHAZ, CDH2, COL1A2, TNFRSF10D, CHSY1, FGFR2, SMG9, TKFC, HMCES, LMBRD2, FAM177B, PIK3CA, SHROOM3, MMRN1, SOX5, PROCR, KRTAP26-1, PRMT1, NNT, TAF9B, BANP, RNF43, CSMD3, KRAS, ZBTB44, KMT2C, AP3S1, CTU1, AARS1, CLEC4M, DPP6, MAPDA, DNASE1L1, ADAD1, SNAPC5, KIF4A, ARHGEF9, NFE2L2, SALL1, PABPC5, SPNS2, FBXW7, CD1A, GOLGA8O, NELL1, CDC42BPA, LRG1, ATP11C, NOTCH1, ORC3, SMC1A, CACNA2D3, ALX3, DMD, MYO5A, PHF8, NCAM1, SLC30A7, EBF3, SLC29A3, FEZ2, ZMAT1, KLRF2, ACAD8, A3GALT2, MYH7B, RASSF10, MORC1, MEIS2, EIF4G2, CPNE5, PNKD, SEZ6L, ELF4, OPRM1, PMS2, SPEF2, KDM4E, PTCH1, EEF1A2, NALF1, FCN1, FOXO3, TMEM35B, TUFM, UNC13C, LDB3, ECE1, PRKCI, COQ9, FA2H, FPGS, GSTA2, TTR, PCDHGA12, BOP1, SLC4A2, MYO15B, LONP1, OR5D18, TPBG, BCL2L14, NDUFA10, SLC8A1, PLCE1, IWS1, PLXNB1, TEX13A, INPP5J, C1QTNF4, MYH9, SH2D1A, DAAM2, RTCA, OR11H12, CFAP65, RELN, CCDC120, KTN1, MBOAT4, RSU1, COL4A6, HTATSF1, DCK, SMIM1, GMIP, CEP164, DOK3, RALYL, PDGFC, RFNG, HNRNPK, TTC17, RPL27, STIM2, OR52N1, DIAPH2, PRPF6, NOS1, HADHA, NSL1, TARS2, ZNF681, GALNT8, OR4C6, REM1, AGRN, HGS, MSN, CACNA1I, WDR59, AFF4, TTC6, STIM1, TMEM156, ST3GAL5, CSMD2, ELMO1, COL7A1, NPC1L1, RPL23, LRFN1, RALGAPA2, CHUK, NSD3, DIP2C, FBLN2, TAX1BP1, HDAC5, MARS2, FAM217B, DNAH12, LYST, PPP2R1A, COL25A1, ZNF180, PGAM2, TTLL5, ZC3H11D, EVC2, PCDHGA1, FAM117A, BEX2, RYR3, ATF7IP, ATP2B3, DUSP16, OXCT1, COL9A1, PPP1R3A, PDZD4, DHX9, RABGAP1L, ANK2, ULK4, ZNF568, NTN5, MICAL3, CAPN1, GABRB3, BCORL1, GGA2, ARID1A, MROH2A, EBF2, CRYGC, CCDC88C, ZNF484, COL6A6, GDNF, ZFYVE16, TRPA1, SIGLEC8, ALPK3, NAGPA, DNAH7, PIEZO2, DGKI, MARCHF6, DTNB, ERCC5, CCDC40, MET, PLOD1, LPA, CD84, RCE1, PTK7, IQGAP2, ASH2L, KAT2B, AVPR1A
Column: 41467_2019_13708_MOESM12_ESM.xlsx-SD9_SNV_VT-Unnamed_2
Caption: adenomyosis patients whose samples were subjected to whole exome sequencing (WES), plus an additional 1**9**  Supplementary Data 9

Genes (12): TMEM132C, HEPH, ZNF672, RIMS2, REEP4, CRTAC1, LMF1, KLHDC4, CPLANE1, ST6GAL2, DSCAM, SYN3
Column: 41467_2019_13708_MOESM17_ESM.xlsx-SD14_Multisample_Fig3A-Unnamed_1
Caption: detected multiple mutations in each lesion (Fig. 3, Supplementary Figs. 7–9, and Supplementary Data **14**)  Supplementary Data 14

Genes (7): SH2D1A, ARHGAP42, SERPINA5, DHX36, MED12, KRAS, OR5T3
Column: 41467_2019_13708_MOESM20_ESM.xlsx-SD17_Multisamples_Fig4A-Unnamed_1
Caption: and co-existing leiomyoma were mutually exclusive (Figs. 3b, c and 4a, and Supplementary Data 15–**17**)  Supplementary Data 17

Genes (109): LYZ, LAT2, REEP4, PPM1F, PIK3CA, SCN3A, PADI2, TSPYL2, AJAP1, SYN3, CYSLTR1, PGS1, NHS, LRP2BP, MED13, DKC1, ABCG1, RIMS2, CMIP, PIK3R5, DSCAM, ZNF672, GRIPAP1, OSGIN1, ZNF512B, RHOJ, EDNRB, CSH2, NUDT14, DNAH9, KCTD1, MSS51, DHX36, ST6GAL2, IKBKG, UTP14A, MED12, OR2G3, ABHD8, CPLANE1, ATP13A4, NLE1, GPR27, CHIC1, ARL6IP4, GNA12, KIAA1671, LIPG, ITGA2, NLRP5, NXPE3, TNFRSF11B, RAB3IL1, REG4, CRTAC1, RPL5, ZNF565, MXRA5, KMT2D, PRDM2, NEDD4L, LRP1B, CUZD1, HDHD5, LSP1, KRAS, LRTM3, KLHDC4, SH2D1A, PLXNB3, MYL2, KHDRBS2, GPRIN1, CR2, RRAGA, SKP2, LAMA1, KIF4A, SERPINA5, HEPH, ANKRD34B, FSIP2, C1QTNF6, PMVK, ARHGAP42, TTC21A, PPP2R1A, ZNF445, C12orf42, DST, GRIK5, RAB40B, KCND1, BMPR1B, TMEM132C, OR5M10, CYP19A1, PRKACA, ZNF207, KIAA1755, SHH, GLYATL3, OR51D1, NSDHL, NBPF10, RAET1G, RBBP8, MARCHF1, LMF1
Column: 41467_2019_13708_MOESM8_ESM.xlsx-SD5_Primer_list-Supplementary_Data_5_List_of_PCR_primers_used_in_this_study
Caption: its genomic landscape. We collected fresh-frozen samples from 70 individuals: a discovery cohort of **5**  Supplementary Data 5

Genes (203): SEC63, PHTF2, RYR2, NOD2, TNFRSF4, PPP1R3D, ANKRD18A, TCERG1, CACNA2D4, KMT2C, BRWD1, POLG2, NCKAP1L, CCDC191, TNKS2, MRPL50, IFT54, CERS6, IL17D, DGKH, CLOCK, GPCPD1, OR10AG1, BICDL1, PLB1, SMG6, SLIT3, STK33, ZNF236, JAG1, CUL9, PELI1, SLC35F6, PCLO, PCDHA1, CCNF, ASB9, CCDC71, DNAH3, TRMT9B, DMBT1, KCNB1, SDK1, CLBA1, ERCC6L, UFL1, SLC46A1, TMEM62, PCIF1, PDE5A, TYRP1, MYOM1, TEAD2, LIPH, POLR3H, SSBP3, CWC22, AFF2, STMN3, SGCZ, TGM6, CLU, CEP85, FADS1, ANXA3, AOPEP, LRBA, FBXW12, SAA2-SAA4, CPTP, NHS, DNAH11, COX7A1, MLLT3, NUP58, CARD14, GNAQ, FRMD5, MAP3K12, USP26, MRPS21, KRAS, COL5A3, TTC38, PCDH19, MKRN3, CLEC4D, ZMYM3, POLA2, ARHGEF7, PHGDH, PBRM1, ADCY8, NT5C3A, UNC13C, TAF7L, RBM10, CHST5, GGT1, CBLN2, SETX, DEF6, SCN10A, HMMR, PIH1D2, PIP5KL1, GALT, GABRA3, BMP1, DNAH14, ITGA3, EXO5, SORCS2, IGFBP7, ATP6AP2, SYN2, CTPS2, LAMC3, RELN, BRPF1, OR5AU1, ITGB6, DGKB, MUC17, PNMA2, OR5L1, NCS1, FGF19, PTPN1, GPRC5A, GPC5, SCAI, ITPRID1, COPS3, USP48, RBFOX3, ZNF512B, IL31RA, UBAP2L, ZNF277, TNNI2, CDC45, ZNF195, SIRPB1, PPIB, ANKHD1, CRELD2, DENND1C, GABRA1, ZNF585B, PRR14L, AKR1D1, TEX13B, METTL26, ESRP1, GBP1, SLC7A10, OFD1, PCM1, FBXL4, PIK3C3, TSPAN11, TCF7L2, AKAP8L, CHI3L2, GLUL, PSIP1, ANKRD61, COL17A1, PIGG, PDZRN4, P2RY1, GRIK1, TNFAIP8, NR3C1, TRPM6, TCEAL4, SLC44A2, TTLL12, DAP3, FERMT2, IQGAP2, ATP5PO, MAP4K5, MLX, GUSB, CEP43, MYPN, SYT3, SKA2, ESAM, RUVBL1, ALX4, SSTR1, NFASC, CSMD3, HTR2C, NCAM1, HEATR5A, UGT1A9, COX20, TLR10, MED12
Column: 41467_2019_13708_MOESM11_ESM.xlsx-SD8_SNV_LM-Unnamed_2
Caption: Supplementary Data 8

Paper: PMC6923389
